Paper: PMC10050398
Source: Rummagene, which extracts columns of genes from supplementary tables. Genes are given as human symbols even where the study used another organism, and not in the table's order.

Column: 41419_2023_5760_MOESM3_ESM.xlsx-S1-Unnamed_11
Caption: patient-matched adherent cells and second-generation spheres derived from the 7 patients described in Table **S2**  Supplementary Tables S1-S6
Genes (785): A2M A4GALT AAMDC ABCC1 ABCD1 ACBD6 ACER2 ACOT11 ACTBL2 ADAMTS12 ADAMTS15 ADAMTS9 ADGRD1 ADIPOR1 ADM ADPRS AGAP9 AGO1 AGRN AHCTF1 AKAP8 ALDH16A1 ALG5 ALKBH5 ALPL AMFR AMOTL1 AMPD2 ANGPTL2 ANKRA2 ANKUB1 ANTKMT ANXA6 AP2A1 APOD APRT ARF6 ARFGAP2 ARFGEF3 ARHGDIB ARL17A ARL3 ARL5B ARL8A ARPC1B ARRDC2 ARRDC4 ASH2L ASPHD2 ASPN ATG4C ATMIN ATP2A3 ATP5F1D ATP5ME ATP5MJ ATP5MK ATXN1L ATXN7L3B AUP1 AXL B4GALT5 BAP1 BCL3 BLVRA BMPR1A BMPR2 BNIP3L BOLA2 BRD2 BRPF1 BTBD2 BUD31 C19orf12 C19orf25 C1QTNF1 C1orf53 C1orf54 C3orf80 C6orf47 CACTIN CALB2 CAMK2D CANT1 CAPN15 CARD9 CARHSP1 CASTOR2 CBL CBX4 CCDC124 CCDC59 CCDC68 CCDC85C CCL26 CCNL1 CD200 CD248 CD7 CDC20 CDC34 CDK9 CDKAL1 CDYL2 CEBPZ CENPW CEP63 CFAP36 CFDP1 CHAC1 CHI3L2 CHODL CHST14 CHST15 CLCA2 CLCN7 CLDN1 CLDN12 CLEC18A CLEC18C CLEC2B CLK3 CLNS1A CLPP CMIP CNOT6 COA3 COL14A1 COLGALT1 COMMD4 COMT COPE COX4I2 COX6B1 COX7A1 COX7B COXFA4L3 CPA4 CRBN CREBL2 CRIM1 CRISPLD2 CRTAP CRYAB CSNK1G2 CSNK2A3 CSTA CTDP1 CTIF CTSD CYP2S1 CYP3A7-CYP3A51P CYSTM1 DAPK3 DAZAP1 DBI DCAF5 DCAF6 DCLK1 DCTN5 DCUN1D3 DDIT3 DEDD DEDD2 DERL1 DHCR24 DHRS3 DHRS7 DHX37 DHX9 DNAJB7 DNASE2 DNTTIP1 DPP7 DPYSL3 DRAM2 DSTN DUS2 DUSP1 ECH1 EEF1D EEF1G EFEMP1 EFTUD2 EHD3 EIF4H ELK3 ELL ELOA ELOB ELOVL6 ENDOG ENTPD7 ERAL1 ERRFI1 ESD ESF1 ESPN ETFB EVA1B EVI2A EXT2 EZR F11R FAAP100 FAM117B FAM216B FAM234A FAM234B FAM3A FANCL FASN FASTKD4 FBXL5 FBXO31 FEM1A FGF14 FGG FIG4 FKBP3 FKBP8 FLNC FNDC1 FNDC4 FOLR3 FOSL2 FOXRED1 FPR1 FRG1 FURIN FXR2 G6PD GABARAPL1 GAGE12C GAK GALNT15 GANAB GAPDH GAS1 GATA6 GCSAM GCSH GDAP2 GEM GGT5 GGT7 GIT1 GLRX3 GNA12 GOLPH3 GOT2 GPAA1 GPATCH11 GPC1 GPC4 GPC6 GPR18 GPRC5A GRAMD1A GRK2 GSTM1 GTF2A1 GTF2F2 GTF3C1 GTF3C5 GTPBP4 GYS1 H1-4 H2AC14 H2AC21 H2AC6 H2AC8 H2BC14 H2BC5 H2BC9 H3-3A H3-3B H3C11 H4C11 H4C13 H6PD HDAC3 HDHD5 HECTD3 HEG1 HGS HLA-C HLA-DRB3 HLA-E HMG20A HMGA2 HMGN3 HNRNPUL1 HPF1 HPS6 HSBP1 HSD3B7 HSPA1A HSPA1B HTRA1 ID1 IDH2 IER3 IFI44L IFI6 IFT20 IFT25 IFT38 IGFBP4 IGIP IGK IL4R ILF3 INAFM1 INHBB INO80C INPP5B IPMK IPO4 IQSEC3 IRF2BPL IRS2 ITM2C KCND2 KCNG2 KCNJ13 KCNRG KCTD20 KCTD5 KHSRP KIF14 KIF18B KIF27 KLF9 KLHDC3 KLHL36 KNL1 KRABD1 KRTAP10-1 KSR1 LAMA2 LAMTOR2 LANCL1 LCAT LDLR LEO1 LIX1L LMAN2 LMAN2L LMBR1 LMBR1L LMNB2 LRPAP1 LTBP4 MACIR MAGEH1 MAN2B1 MAN2B2 MAP3K1 MAP3K11 MAP3K8 MAST3 MB21D2 MBD3 MCL1 MCM5 MED1 MED16 MED23 MED26 MEDAG MELTF METRN METTL5 MFSD12 MGARP MGAT2 MGP MIB2 MICOS13 MIDN MITD1 MKKS MLF2 MMD MOB3A MOGS MOV10 MPI MPLKIP MPRIP MRI1 MRPL1 MRPL28 MRPL33 MRPL43 MRPL52 MRPL54 MRPS28 MRPS33 MSMP MT1H MTMR4 MTRES1 MX2 MXRA5 MYL6B NAA38 NAGK NCAPD2 NCLN NCS1 NDST1 NDUFA1 NDUFA11 NDUFAB1 NDUFAF2 NDUFAF8 NDUFB1 NDUFB4 NECAP2 NEK2 NFKBID NICOL1 NIPAL2 NIPAL3 NKX2-8 NOTCH3 NOXA1 NPC2 NPLOC4 NUDT14 NUMBL NXN OARD1 OBI1 OGDH OGFR OLFML2A OR10H4 OR2L3 OSBP2 OXA1L OXLD1 PADI2 PAEP PAPPA PAPSS2 PARP14 PASK PCBP1 PCNX3 PCSK5 PDCD4 PDE7B PDK3 PDK4 PET100 PEX26 PEX39 PFKL PFKP PGAM1 PGD PGK1 PGM2 PHC1 PHKA1 PIEZO1 PIGM PIH1D2 PIK3C2A PIM1 PIP4P2 PIP5K1C PITPNA PKP2 PLA2G15 PLAAT5 PLCB1 PLEKHA2 PLEKHM2 PLIN3 PLK1 PLN PLPPR2 PLXDC2 PLXNA1 PLXNB1 PLXNB2 PNN PNPLA2 POLR1D POLR2E POLR2I POM121 POMK PP2D1 PPA2 PPID PPIG PPME1 PPP1R3C PPP2R5B PPP2R5C PPP6R1 PPT1 PQBP1 PRAF2 PRAMEF10 PRDX4 PREB PRG2 PRICKLE2 PRKCSH PRPF38A PRR16 PSENEN PSMA7 PSMF1 PTBP1 PTCHD4 PTGES PTGFRN PTMA PTN PTPN23 PTPRF PTPRJ PTPRQ PTPRS PTPRU PVR RAB15 RAB1B RAB3D RAB5IF RABAC1 RAET1E RAMP1 RANGAP1 RASA4 RASD1 RASL10B RBM34 RBM8A RCC2 REEP4 REP15 RETREG3 REXO1 RGPD4 RGS17 RGS2 RILPL2 RIMBP3B RIPOR1 RNF122 RNF144B RNF41 RNPEPL1 RPL11 RPL12 RPL21 RPL26 RPL27 RPL36AL RPRD1B RPS12 RPS15A RPS16 RPS2 RPS21 RPS25 RPS27 RPS27L RPS3A RPTOR RRP7A RSL24D1 RTL6 RTRAF RUSF1 RWDD1 RWDD4 S100A11 SAA1 SARNP SBDS SBNO2 SCARA3 SCG2 SCN1B SEC23A SEC61A1 SEC61G SEL1L3 SELENOH SELENOO SELENOS SERPINB9 SERPINH1 SERPINI1 SESN2 SF3A2 SF3B6 SGCD SGK1 SGSM2 SH3RF3 SHB SHKBP1 SHLD2 SIK1 SIK2 SIPA1L1 SKI SLC12A4 SLC12A7 SLC16A3 SLC17A9 SLC24A3 SLC25A6 SLC2A1 SLC30A6 SLC66A2 SLC6A18 SLC75A1 SLC7A2 SLC7A5 SLFN11 SLIT3 SMCR8 SMIM10 SMIM26 SNRPA SNRPD2 SNRPD3 SNRPF SNU13 SOD1 SPATA1 SPDYE2 SPDYE2B SPDYE3 SPDYE8 SPON1 SPPL2A SPPL2B SPRYD4 SREK1IP1 SRXN1 ST3GAL1 ST6GALNAC5 ST6GALNAC6 STK10 STOM STRN4 STS STT3B SUGT1 SULT1E1 SUMF2 SUMO2 SUN2 SURF1 SURF4 SUSD6 SYF2 SYNPO TADA3 TAF1D TAF2 TAGLN2 TANGO2 TBC1D16 TBCA TBL2 TCEAL2 TCEAL8 TCEAL9 TDO2 TENM2 TEX9 TFE3 TGFB2 TGFBR2 TGM1 TGM2 THOC6 THOC7 TICRR TIMM13 TIMM8A TIPIN TLE5 TLK2 TLL1 TMED9 TMEM109 TMEM126A TMEM126B TMEM208 TMEM219 TMEM259 TMEM47 TMEM50A TMEM50B TMEM94 TMF1 TMOD4 TNFAIP2 TNFAIP3 TNFRSF8 TNFSF10 TOMM7 TOR1AIP2 TPRA1 TRAPPC2L TREX2 TRIM23 TRIM28 TRMT44 TSC22D3 TSPAN3 TSPAN9 TSTD1 TTC33 TTC38 TTLL12 TUBB2A TWF2 TXN TXNDC12 TXNDC17 U2AF2 UACA UBA7 UBE2B UBE2O UBL5 UBXN7 UHRF1 UIMC1 UPF1 UPK1B UQCC5 UQCR10 UQCRHL USP10 USP19 USP22 USP53 UTP3 VAV1 VBP1 VPS4A VPS4B VPS52 WBP4 WDR18 WDR6 WNK4 WNT4 WRNIP1 XAB2 XAGE3 XPO6 XYLT2 YKT6 ZBTB33 ZBTB40 ZBTB7A ZC3HAV1 ZCCHC10 ZFP92 ZFYVE28 ZNF253 ZNF281 ZNF362 ZNF404 ZNF675 ZNF738 ZNF763 ZSWIM4

Column: 41419_2023_5760_MOESM3_ESM.xlsx-S5-Supplementary_Table_5_TaqMan_Gene_Expression_Assays_for_RT-qPCR
Caption: patient-matched adherent cells and second-generation spheres derived from the 7 patients described in Table **S2**  Supplementary Tables S1-S6
Genes (16): CDH1 CDH2 EPCAM FN1 GAPDH GLI1 HPRT1 KLF4 NANOG POU5F1 SNAI1 SNAI2 SOX2 TWIST1 VIM ZEB1
